Paper: PMC6459497
Gene lists read by software from the paper's tables and supplementary files (Rummagene). Names were converted to human gene symbols, whatever the organism studied; row order is not kept.

Column: pone.0215065.s006.xlsx-Sheet1-Unique_genes_of_Pakistani-Indicine_breeds_significantly_enriching_KEGG_pathways
Caption: All identified genes enriching KEGG pathways in Pakistani indicine breeds.(XLSX)  Click here for additional data file
Genes (54): ADRA1A, ADRA1B, ADRA1D, AGTR1, AVPR1A, AVPR1B, CACNA1C, CACNA1D, CACNA1F, CACNA1S, CALM1, CALM2, CALM3, CALML5, CYP4A22, EDNRA, GNA11, GNAQ, ITPR2, KCNMA1, KCNMB1, KCNMB2, KCNMB3, KCNMB4, KCNU1, MAP2K1, MAP2K2, MAPK1, MAPK3, NPR1, PLA2G12A, PLA2G12B, PLA2G1B, PLA2G2A, PLA2G2C, PLA2G2E, PLA2G2F, PLA2G3, PLA2G4A, PLA2G4B, PLA2G4D, PLA2G4E, PLA2G4F, PLA2G5, PLA2G6, PLCB1, PLCB2, PLCB3, PLCB4, PRKCA, PRKCB, PRKCG, PRKG1, RAF1

Column: pone.0215065.s006.xlsx-Sheet1-Unnamed_2
Caption: All identified genes enriching KEGG pathways in Pakistani indicine breeds.(XLSX)  Click here for additional data file
Genes (57): BAMBI, CCND1, CER1, CSNK1E, CSNK2A1, DAAM2, DKK1, DKK2, DKK4, DVL1, DVL2, DVL3, FRAT1, FRAT2, FZD1, FZD2, FZD3, FZD4, FZD5, FZD7, FZD8, JUN, LRP6, NFATC1, PLCB1, PLCB2, PLCB3, PLCB4, PORCN, PRKCA, PRKCB, PRKCG, RAC1, SFRP1, SFRP2, SFRP4, SFRP5, SOST, WIF1, WNT1, WNT10A, WNT10B, WNT11, WNT16, WNT2, WNT2B, WNT3, WNT3A, WNT4, WNT5A, WNT5B, WNT6, WNT7A, WNT8A, WNT8B, WNT9A, WNT9B

Column: pone.0215065.s006.xlsx-Sheet1-Unnamed_3
Caption: All identified genes enriching KEGG pathways in Pakistani indicine breeds.(XLSX)  Click here for additional data file
Genes (31): HRAS, KDR, KRAS, MAP2K1, MAP2K2, MAPK1, MAPK3, MAPKAPK2, NRAS, PIK3CA, PIK3CB, PLA2G4A, PLA2G4B, PLA2G4D, PLA2G4E, PLA2G4F, PLCG1, PLCG2, PPP3CA, PPP3CB, PPP3CC, PRKCA, PRKCB, PRKCG, RAC1, RAF1, SH2D2A, SHC2, SPHK1, SPHK2, VEGFA

Column: pone.0215065.s006.xlsx-Sheet1-Unnamed_4
Caption: All identified genes enriching KEGG pathways in Pakistani indicine breeds.(XLSX)  Click here for additional data file
Genes (34): EGF, EGFR, EPO, ERBB2, HIF1A, IFNG, IFNGR1, IFNGR2, IGF1, IGF1R, IL6, IL6R, INS, INSR, MAP2K1, MAP2K2, MAPK1, MAPK3, MKNK1, MKNK2, NFKB1, PDK1, PIK3CA, PIK3CB, PIK3R1, PLCG1, PLCG2, PRKCA, PRKCB, PRKCG, RELA, STAT3, TLR4, VEGFA

Column: pone.0215065.s006.xlsx-Sheet1-Unnamed_5
Caption: All identified genes enriching KEGG pathways in Pakistani indicine breeds.(XLSX)  Click here for additional data file
Genes (44): ADRA1A, ADRA1B, ADRA1D, AGTR1, AVPR1A, AVPR1B, CACNA1C, CACNA1D, CACNA1F, CACNA1S, CALM1, CALM2, CALM3, CALML5, EDNRA, GNA11, GNAQ, ITPR2, KCNMB2, KCNMB3, KCNMB4, MAP2K1, MAP2K2, MAPK1, MAPK3, NPR1, PLA2G12A, PLA2G1B, PLA2G2A, PLA2G2C, PLA2G2E, PLA2G2F, PLA2G3, PLA2G4A, PLA2G4B, PLA2G4D, PLA2G4E, PLA2G4F, PLA2G5, PRKCA, PRKCB, PRKCG, PRKG1, RAF1

Column: pone.0215065.s006.xlsx-Sheet1-Unnamed_6
Caption: All identified genes enriching KEGG pathways in Pakistani indicine breeds.(XLSX)  Click here for additional data file
Genes (65): AGRN, CD44, CHAD, COL1A1, COL1A2, COL2A1, COL4A1, COL4A2, COL4A3, COL4A4, COL4A5, COL4A6, COL6A1, COL6A2, COL6A3, COL6A5, COMP, FN1, HSPG2, IBSP, ITGA1, ITGA10, ITGA11, ITGA2, ITGA2B, ITGA3, ITGA4, ITGA5, ITGA6, ITGA7, ITGA8, ITGA9, ITGAV, ITGB1, ITGB3, ITGB4, ITGB5, ITGB6, ITGB7, ITGB8, LAMA1, LAMA2, LAMA3, LAMA4, LAMA5, LAMB1, LAMB2, LAMB3, LAMC1, LAMC2, LAMC3, RELN, SDC1, SDC4, SPP1, THBS1, THBS2, THBS3, THBS4, TNC, TNN, TNR, TNXB, VTN, VWF

Column: pone.0215065.s006.xlsx-Sheet1-Unnamed_7
Caption: All identified genes enriching KEGG pathways in Pakistani indicine breeds.(XLSX)  Click here for additional data file
Genes (46): CNTF, CSF2, CSF3, CTF1, EPO, GH1, IFNA16, IFNB1, IFNG, IFNGR1, IFNGR2, IL10, IL11, IL12A, IL12B, IL12RB2, IL13, IL15, IL19, IL2, IL20, IL21, IL22, IL23A, IL23R, IL24, IL3, IL4, IL5, IL6, IL6R, IL7, IL9, JAK1, LEP, LEPR, LIF, OSM, OSMR, PIK3CA, PIK3R1, PTPN6, SOS2, STAT3, THPO, TSLP

Column: pone.0215065.s006.xlsx-Sheet1-Unnamed_8
Caption: All identified genes enriching KEGG pathways in Pakistani indicine breeds.(XLSX)  Click here for additional data file
Genes (35): CASP8, CD14, CTSK, FADD, FOS, IFNA16, IFNB1, IL1B, IL6, IRAK1, JUN, MAP2K1, MAP2K2, MAP2K3, MAP2K4, MAP2K6, MAP2K7, MAP3K7, MAP3K8, MAPK1, MAPK3, MYD88, NFKB1, NFKBIA, PIK3CA, PIK3CB, PIK3R1, RAC1, RELA, RIPK1, SPP1, TLR4, TNF, TRAF3, TRAF6
